Paper: PMC8261504 (part 173 of 183)
Source: Rummagene, which extracts columns of genes from supplementary tables. Genes are given as human symbols even where the study used another organism, and not in the table's order.

Column: ADVS-8-2101458-s006.xlsx-S_Table_8_1_TCGA-Unnamed_761
Caption: Supporting Table 8.1  Click here for additional data file
Genes (67): ABHD6, AJAP1, ALDH18A1, AP3S1, ARHGEF2, ATP6V1C1, CDC20, CFC1B, CLPB, CREBL2, CRIPT, CSTF2T, CTPS1, CTSK, FANCE, FBXL2, FCHO1, FLNC, GNAZ, GORAB, GPSM1, GTF3C6, H4C3, HELLS, HPS1, ICAM5, ITM2C, KDM5B, LDHC, LGALS9, LLGL2, LPCAT1, MCM5, MSANTD3, MTMR2, NAIF1, NAPRT, NEK2, NEURL3, NKAIN2, OR2G3, PABIR2, PAQR9, PCBP1, POLR1D, PPP1R12A, PTGER4, RPS23, SAE1, SCO1, SEC23B, SINHCAF, SKP2, SMARCB1, SOWAHC, SP100, STK39, TBXA2R, THBD, TMEM40, TRMU, TRPS1, TSPAN14, UBE2D2, WNT7B, XPNPEP1, ZMYND12

Column: ADVS-8-2101458-s006.xlsx-S_Table_8_1_TCGA-Unnamed_762
Caption: Supporting Table 8.1  Click here for additional data file
Genes (69): ABCC6, AIMP1, ARIH1, ATXN3, CAMK2G, CAPN5, CCSER1, CCT4, CFAP45, CHRD, CLEC4D, COPE, CREB5, CRHBP, DECR1, DGKG, ERO1A, FAM169A, FAM222B, FASLG, FKBP7, GPR183, GPR20, HEATR5A, HYLS1, ITGA2B, KCTD3, KIF20B, KLHL15, LCA5, LNPEP, LRRC58, LYZ, MAF, MED12, MLKL, MSMB, NNAT, OR2G2, PDHB, PERP, PI4K2B, PLAGL2, PPCS, PRKCI, PROCR, RABGGTB, RIPOR1, RNASE3, RPS3, RPS5, SALL3, SERF1B, SLC2A3, SLC2A5, SMIM5, SNRPF, SNTB1, SSBP3, TAF2, TANK, TMPO, TMX1, TUBG1, UBE2D3, UQCC4, UTP25, WDR36, WNT8A

Column: ADVS-8-2101458-s006.xlsx-S_Table_8_1_TCGA-Unnamed_763
Caption: Supporting Table 8.1  Click here for additional data file
Genes (67): ADGRA2, AKAP1, ARID5A, ATP6V1C1, ATP6V1F, BCL2L11, BTG3, CDC25A, CDCA3, CHEK2, CHRDL1, CHRM4, CIAO1, COPS8, CTH, CUX1, CXorf38, DDX46, DHFR, DNAAF11, DUSP11, ECT2, ELP2, ERCC5, ESX1, ETNK2, GATA3, GMDS, HAUS4, ILF2, IRF6, KIF2C, KITLG, KPNA2, LATS2, LGR5, LTBP2, MAX, MDFI, MTNR1B, MUC17, NGEF, NIN, NUP62, OR2C3, PACSIN2, PAICS, RELN, RNF213, RPL17, RRP1, SERPINB7, SF3B5, SH2B3, SMO, SPECC1, STX4, TFAP2E, TIPARP, TMED10, TNKS2, TRAM1L1, TUSC3, UBE2E1, WNT8B, YIPF4, YKT6

Column: ADVS-8-2101458-s006.xlsx-S_Table_8_1_TCGA-Unnamed_764
Caption: Supporting Table 8.1  Click here for additional data file
Genes (69): ADGRF4, ALG13, ANGPTL4, ANKRD10, APBB1IP, ARHGEF1, ATP2C1, BAIAP2, BPIFB6, BUB1, CAPN2, CD40, CHRDL2, CMC1, CNIH1, CNKSR1, CNTNAP3, COL13A1, COX18, CR2, DOK7, DPP6, DPYSL2, E2F8, EPB41L3, EXOSC3, GNG7, GNPDA1, GZMB, HMBS, HPS6, HS6ST1, HSD17B8, LDLRAD3, MAL, MED13L, MRTO4, MYCBP, NR2F1, OLAH, OR5V1, PGAM1, PLOD3, PLSCR1, PSMD8, RCAN3, RCBTB1, RFK, RHOA, RIF1, RIPOR3, RRAS2, SERGEF, SNRPD3, SOS1, SPTAN1, STK17A, TCERG1, TDRP, TIMM23, TNNC1, TXN2, UBE2E2, UNC13A, USB1, WNK1, WNT9A, ZNF202, ZWILCH

Column: ADVS-8-2101458-s006.xlsx-S_Table_8_1_TCGA-Unnamed_765
Caption: Supporting Table 8.1  Click here for additional data file
Genes (67): AFDN, ANXA5, AOC2, B4GALNT3, BAMBI, BFAR, BUB3, C7orf25, CASK, CCNG2, CDK4, CLASP2, CLCF1, COL4A6, CREBBP, CSTF3, DHX15, DLX4, DPH6, DPP6, DTX3, DTYMK, EDN1, ELK4, EXOSC2, FAM216A, GALNT2, GPR107, GSTA2, HCK, HP1BP3, HTRA2, KEAP1, KLHL6, MCM5, METRNL, NFIL3, NPC2, OR2B2, OTOP3, PARK7, PCK1, PIEZO2, PLG, PPDPF, PRNP, PSMD7, PTAR1, RBX1, RMDN1, SEC62, SECISBP2L, SERTAD3, SLITRK5, SNAPC3, SOD2, SOS2, SOWAHA, SRXN1, SYNE2, THUMPD2, TTC14, UBE2G1, UBL3, UBL4A, UBR7, WNT9B

Column: ADVS-8-2101458-s006.xlsx-S_Table_8_1_TCGA-Unnamed_766
Caption: Supporting Table 8.1  Click here for additional data file
Genes (67): AGPAT3, ARHGEF10, ATP6V1G1, BFAR, CCDC69, CD47, CD68, CDC6, CHCHD4, CNTF, COL4A4, COPS7B, DCLK1, DLG5, DNAJB2, ELP1, ESAM, EXOSC5, FADS2, FEM1B, FGF8, FHL1, GRM1, HCLS1, HECTD4, HNRNPD, HSPA2, KCNJ10, LMBR1, LMNB1, MAPRE3, NDEL1, NEXMIF, NMI, NOC3L, NPC1, NSF, NUP88, OR2F1, PHLDA2, PKP4, PPIE, RDH11, RIC1, RPL5, S100A9, SACS, SCML4, SLC43A2, SOAT1, SPAG5, SST, STARD7, SURF6, TAAR8, TACC3, TBL3, TEC, TNFRSF1B, TUBB2A, UBE2G2, USP12, USP7, WDR4, XCL1, YEATS2, ZNF185

Column: ADVS-8-2101458-s006.xlsx-S_Table_8_1_TCGA-Unnamed_767
Caption: Supporting Table 8.1  Click here for additional data file
Genes (68): ABCB6, ACLY, ADD3, AP4B1, ARPP19, AXL, BMPR1B, CACHD1, CAND1, CARNMT1, CBX2, CCDC88C, CCNG1, CDC5L, CDK2AP1, CDK2AP2, CENPH, CHAC2, CHST1, CNRIP1, CRHBP, CSTB, CSTF2, CTSD, DLL4, DTYMK, EIF5A2, FXYD5, GALNT4, GLIPR1, GNAI1, GPRIN3, HNRNPH1, HOXD3, INO80C, LATS1, LHX2, LHX3, MAT2A, MN1, MTERF3, MTPN, NUP205, OR1A1, OR1J4, PDCD10, PERP, PEX14, PPP1R12A, PSIP1, RABGGTB, RGS6, RP2, SEMA4C, SLC15A3, SLC37A1, SMOX, SSTR1, TBCB, TIAM1, TLCD2, TMA16, TNFRSF17, UBE2H, XCL2, ZC3HAV1, ZNF816, ZNRD2

Column: ADVS-8-2101458-s006.xlsx-S_Table_8_1_TCGA-Unnamed_768
Caption: Supporting Table 8.1  Click here for additional data file
Genes (65): ABI3, AQP9, ARFRP1, ARHGEF28, C8G, CDKN2C, CHD7, CLASP2, CLEC14A, CLIC5, COCH, CRLF1, EIF3A, EIF4E3, EXOC1, EXOG, FAU, FN1, FOXK2, GIPC2, GOPC, GUSB, INPP5K, IPMK, IPO8, ISG20L2, MINK1, MRPL18, MRPL20, MTHFD2L, MYC, MYRF, NDST2, NXPH4, OR1D4, PAWR, PDCD6IP, PDHB, PISD, PODXL, PRICKLE2, PRPF18, PTGER2, PUM2, PURA, RALY, RBFA, SCIMP, SEH1L, SERTAD2, SFMBT1, SLC18A2, SLC30A10, SOX2, SPART, SSTR2, STK11IP, TFB2M, TOR2A, TRMT61B, UBA6, VCF1, YARS1, ZC3H15, ZFP91

Column: ADVS-8-2101458-s006.xlsx-S_Table_8_1_TCGA-Unnamed_769
Caption: Supporting Table 8.1  Click here for additional data file
Genes (67): ABCG1, ANO1, ARHGAP29, ATP5PB, ATXN7, BAK1, BMP8A, BMPR2, BRI3, CARNMT1, CBX5, CDK11A, CDK18, CDT1, CEACAM5, CEL, CELF4, CLEC7A, CNOT8, CNOT9, CREB3, CRIM1, CRLF3, CYSLTR1, DDIAS, DHCR7, DHX9, GPT, GRK6, HRAS, HSPA9, INPP5D, JUNB, KCTD20, KPNB1, LTBR, MAEA, MAN2A2, MAP2K1, MMGT1, NAT10, NCAPG2, NTNG2, OR1D5, OR6K3, PCSK7, PDE6A, PDHA1, PECAM1, PLCL2, PPP1R15A, PRKCQ, PRKD2, PRORP, PURG, RAB40B, RARA, SAT2, SEC24C, SNRNP35, SSTR3, TSPYL2, UBE2L3, WDR3, WDR45, XPO7, ZNF365

Column: ADVS-8-2101458-s006.xlsx-S_Table_8_1_TCGA-Unnamed_770
Caption: Supporting Table 8.1  Click here for additional data file
Genes (64): ACTB, ACVR2A, ARL5C, ATL2, BCAR1, BLM, BTD, BTF3, CBFA2T3, CDK9, CHKB, CISH, CLSTN1, CRNN, CYTH1, CYTIP, DDX10, DGCR6L, DOP1A, EGR1, ESF1, FRMD5, GCNT7, HHEX, HOMER1, HOXB6, HOXB9, HSPA9, IL40, ITSN2, KLHL23, L2HGDH, MADD, MASP2, MATR3, MEIS2, MRO, MT1F, NAP1L4, NDUFB3, NDUFS4, NGB, NGF, OAS2, OR1E1, PDCL, PIK3CA, PPP1R16A, RBM15B, RTRAF, SKA1, SLC12A2, SNX5, SSBP1, SSTR4, STK40, TFCP2L1, TPP1, TRPV1, UBE2N, UPRT, ZNF22, ZNF222, ZNF398

Column: ADVS-8-2101458-s006.xlsx-S_Table_8_1_TCGA-Unnamed_771
Caption: Supporting Table 8.1  Click here for additional data file
Genes (67): A4GALT, ABCC4, ABCG8, ACSL4, ADAMTS5, APOL2, ASS1, BBIP1, BDNF, CADM1, CDKN1B, CFAP410, CLN6, CLPX, CPSF3, CSF1, CST9, CTPS1, CXCL16, CYTH1, DIMT1, DROSHA, EFTUD2, ESRRA, EXPH5, FAM169A, FAM76A, FANCL, FDX1, HLA-E, HLF, IRF8, KCNC4, KCNK13, LIN7A, LIN9, LSS, MAP1LC3B, MC4R, MLLT3, MRPL49, NAA20, NME4, NVL, OR1E2, OR7G2, PEBP1, PIAS3, PPT1, PTPN21, RAD23B, RHPN2, RNF149, RPL23, RPS5, SKIL, SLC13A5, SPSB4, SSTR5, TBCA, TENT5C, TNRC6C, TSLIG1, UBE2V2, ZNF2, ZNF24, ZNF660

Column: ADVS-8-2101458-s006.xlsx-S_Table_8_1_TCGA-Unnamed_772
Caption: Supporting Table 8.1  Click here for additional data file
Genes (65): ABAT, ABCB10, AKT1S1, ANKRD22, ARL2BP, BACH1, BHMT2, BRS3, C17orf75, CALU, CDCP2, CEACAM4, CSF2, DIMT1, DNER, EIF1, FGF22, FGF5, FHIP1B, FKBP3, FKBP5, FOXRED1, GABARAP, GPBP1L1, GPKOW, GSPT1, H2AX, HIGD1A, HOXD13, INSM2, LMAN2, LSM5, MEP1A, MID2, MYL12B, NEK1, NOC2L, NOP9, OR1G1, PIGQ, PKD1, PLAA, PPM1D, RAB8B, RNF13, RRM2, SETD5, SH3TC1, SKA2, SLC44A2, SLC7A1, SMC4, TDG, TEC, TMEM60, TP63, TWIST1, UBE3A, USP44, VPS54, YEATS4, ZBTB4, ZBTB45, ZFP91, ZNF692

Column: ADVS-8-2101458-s006.xlsx-S_Table_8_1_TCGA-Unnamed_773
Caption: Supporting Table 8.1  Click here for additional data file
Genes (66): ACAD8, AGPS, AHCTF1, AKIRIN1, AP1S2, ATG4A, ATG9B, ATP6V1A, AZU1, BRD8, CCN2, CEMIP, CLDN7, COMMD7, CSF3, DGUOK, DLGAP5, EXOC8, FAM50A, FAU, FEZ1, FHL2, GNG12, GNPAT, GTPBP2, HAUS2, HPGD, ICAM3, KIF11, KLF14, LETMD1, MALSU1, MAP3K20, MAP3K3, MARVELD2, MS4A7, NCAM1, NCEH1, OR3A3, OSBPL9, PARP10, PATZ1, POLR2H, PRAME, PSME1, RABGAP1L, RABGEF1, RPL27A, RPS6KC1, S100A11, SKA3, SLC20A2, STK17A, SUMO1, TCEA1, TDG, TGFB1, TPT1, USP22, VANGL2, VSTM2L, WHRN, XCL2, YTHDF2, ZC3HAV1, ZFP36L2

Column: ADVS-8-2101458-s006.xlsx-S_Table_8_1_TCGA-Unnamed_774
Caption: Supporting Table 8.1  Click here for additional data file
Genes (65): ADCY9, AGPAT4, ANGPTL7, ASPM, C9, CACYBP, CATSPER1, CLIC5, CSH1, CYP1B1, DDR1, DNAJC19, DSE, ECT2, EFNA2, FAT1, FKBP1B, GALNT11, GATA3, GTF2I, H4C14, HECTD2, IFIT2, IGSF9B, IRAK1, KCNAB3, KIAA1191, LSS, MAP4K5, MRPL4, MT1G, MTOR, MUC5AC, MYBBP1A, NDUFA10, NLGN2, OBSCN, P2RX4, PDS5B, PGAP3, PPP2R1B, PROC, PRPF4, RAB11FIP1, RAPGEF5, RASA1, RNF144B, SAP30BP, SCAF4, SMS, SQLE, SREK1IP1, ST7L, STMN1, TAC1, TCHP, TEDC2, TES, TMEM11, TMEM135, TMEM64, TRAF2, TRPC1, TSG101, ZBTB4

Column: ADVS-8-2101458-s006.xlsx-S_Table_8_1_TCGA-Unnamed_775
Caption: Supporting Table 8.1  Click here for additional data file
Genes (63): ABI1, ACVR1B, ADAT3, ALG5, ATAD2, BCL7B, CAVIN2, CBX1, CD2AP, CHEK1, CLASP2, CLMP, CNDP2, CPEB3, CPSF6, CSH2, CYP7B1, DDOST, DDX27, DGKA, DHRS7B, DIRAS2, DNTTIP2, DPP4, DRAM2, DUSP16, ERO1A, FLNB, GCAT, HCLS1, IKBIP, IPO5, KCNJ12, KPNA4, MCEMP1, METTL25B, MRPS31, NANOS3, NCLN, NFIL3, NSUN3, NUP88, PEAR1, PGR, PLSCR1, PPAT, PTBP3, PUDP, QRFPR, RAP1A, RFTN1, RUBCNL, SLC43A3, SMOX, SOX8, ST8SIA2, TACR2, TAPT1, TRIB1, TSPOAP1, UBN1, VASP, ZPR1

Column: ADVS-8-2101458-s006.xlsx-S_Table_8_1_TCGA-Unnamed_776
Caption: Supporting Table 8.1  Click here for additional data file
Genes (64): ADA, ARHGDIA, ARID5B, CENPA, CKS1B, CRYBA2, CSHL1, CTTN, DEPDC7, DOCK8, DOT1L, DPH5, FOXL1, ID4, JAK2, KCNJ13, LEFTY2, LMO1, LPCAT3, MBD3, MMD, MYO18A, MYRIP, NEDD4, NKX2-1, OSBP, PAICS, PCGF2, POU4F2, PPP2CA, PPT2, PROK1, PRPF4, PRPS2, PRSS21, PTTG1IP, SAV1, SHISA6, SHTN1, SLC24A3, SLC31A1, SMAD5, SOCS5, SPDYE4, SRPK2, ST6GAL1, STK11IP, STT3B, TAC3, TBCA, TMBIM1, TMPO, TRMT61A, TXNL1, UBA2, UBE2E2, UBE2W, VAV1, WTAP, YRDC, ZNF140, ZNF397, ZNF550, ZSCAN18

Column: ADVS-8-2101458-s006.xlsx-S_Table_8_1_TCGA-Unnamed_777
Caption: Supporting Table 8.1  Click here for additional data file
Genes (65): AHNAK, ARAP2, ARHGAP19, ARL5B, ARPP19, BRIP1, BTBD19, CDX2, COL5A3, CRTC3, CSTA, CTF1, DHX36, DYNLT4, EPRS1, ERCC4, FBXW10B, FMO5, GAD1, GALNT18, GCLC, GOLPH3, HSPA8, ICAM2, KCNJ16, KIAA1671, KMT5A, MAP2K2, MCHR2, MGLL, MRS2, MYCBPAP, NMU, NOC3L, NRG2, NRGN, NUF2, PABPC3, PANX1, PGAM5, PIM3, PPA1, PTPN14, RCC1, RCSD1, RETN, RFX1, RNPC3, RPE, RPL39L, SLC1A4, SLTM, SPART, SRSF3, SS18L2, TACR1, TFAM, TFAP2C, TGFB3, TMEM184B, TRIM33, TXN, VCAM1, YAP1, ZNF142

Column: ADVS-8-2101458-s006.xlsx-S_Table_8_1_TCGA-Unnamed_778
Caption: Supporting Table 8.1  Click here for additional data file
Genes (65): ACTA2, AIF1L, ARF4, C19orf38, C5, CAPN2, CASR, CCNI, CCNJ, CD63, CITED2, CLDN9, CPZ, CX3CL1, DSN1, EIF3D, FETUB, FOXN3, GNAS, IMPA1, INPPL1, KIDINS220, KLK10, MAN1A2, MBNL1, MED13, MRPL24, MSRA, MYO9A, NCOA3, NCOR1, NTAN1, PDAP1, PDE10A, PDSS1, POLR1G, PRPSAP2, PSMA3, PSMB8, PSME3IP1, PXK, RASSF1, RETSAT, RIOX2, RNF169, SARM1, SAV1, SCNN1A, SHH, SP140, SPEN, STMN3, TACR3, TEKTIP1, TEX264, TEX30, TRHDE, TSPAN2, TTC21B, TUBB, UTP15, VAPA, VHL, ZCCHC12, ZNF624

Column: ADVS-8-2101458-s006.xlsx-S_Table_8_1_TCGA-Unnamed_779
Caption: Supporting Table 8.1  Click here for additional data file
Genes (65): ACSM1, ADAMTS15, ADGRB2, AGBL3, ANXA7, ASXL1, ATOSA, BCAR1, BEST4, CCNI, CD200, CDC37, CXCL1, DESI2, DNAAF8, DNAJC2, DNM1L, ENTR1, FLCN, GALNT1, GIPC3, GMIP, GOLPH3L, GPM6B, GRIN1, HDC, HMGN1, HOXA4, IL4, IPO9, JARID2, KCNA3, KCND2, KISS1R, LPAR4, MAP3K12, MERTK, MMP25, MSX2, MYCT1, NDC80, NPTX2, NUP85, P4HA2, PPIL6, PRIMPOL, RBM28, RIMBP3B, SLC35F2, STK33, TACR3, TAFA2, TBXA2R, TGFBI, TNPO2, TOR1AIP2, TRMT1, TUBA1C, UGCG, VMA21, WAS, WDR44, ZDHHC18, ZNF207, ZSCAN16

Column: ADVS-8-2101458-s006.xlsx-S_Table_8_1_TCGA-Unnamed_780
Caption: Supporting Table 8.1  Click here for additional data file
Genes (65): AHSA1, ANGPT1, APLP2, ASF1B, ATCAY, BIRC7, BTAF1, C1orf122, CARD19, CCR4, CDK2, COPA, CXCL10, DEGS1, ENTREP1, ETS1, FANCL, FBXL3, FLNB, GLUL, GMDS, GPATCH4, GPR65, HOXC8, INPP5F, KCNH8, KCNV1, KRTAP1-5, LDLRAD4, MYBL1, NCBP2, NIM1K, NRL, OSBPL9, PAFAH1B3, PARP1, PDS5B, POU2F2, PPP2R2A, PSAT1, RABGGTB, RCN1, RIC8A, RIPPLY3, RSAD2, SCAPER, SGPP1, SIDT1, SIGMAR1, SLC16A7, SLC1A2, SLC25A3, SLC30A7, SLC35G1, SMN1, SREBF1, SSBP1, STC2, TIAM1, TMEM204, TUBD1, YES1, ZBTB9, ZDHHC3, ZEB2

Column: ADVS-8-2101458-s006.xlsx-S_Table_8_1_TCGA-Unnamed_781
Caption: Supporting Table 8.1  Click here for additional data file
Genes (63): ADGRB3, AHCYL2, AZIN1, C3, CCHCR1, CCR1, CDK4, CDKN1C, CEMIP, CLU, CMTM7, COL4A1, CXCL11, DDIAS, ELP2, EPHB3, EXOSC4, GALR3, GFOD2, GFRA2, GGNBP2, GIMAP1, GRHL3, GTF3C2, H2AC6, IER3, IKZF1, IL13RA1, LYAR, MAPK14, MCUR1, MGST3, NDUFS6, NECAB1, NMRK2, OAS2, PIP4K2B, PMPCA, PMS1, POLD2, POLE, POP5, RAB6C, RPL31, RSL1D1, SDAD1, SENP3, SH2B3, SLAIN2, SLC35B1, SPART, SPIN1, ST8SIA2, SYCP3, SYT12, TACC1, TDRD7, THBD, TMEM164, TOM1L2, UBAP2L, YIPF4, YWHAB

Column: ADVS-8-2101458-s006.xlsx-S_Table_8_1_TCGA-Unnamed_782
Caption: Supporting Table 8.1  Click here for additional data file
Genes (65): ACKR3, ANAPC13, ASCL1, ATP2A2, ATP2A3, BAZ2A, BEAN1, BET1, C3AR1, CBR1, CCDC91, CCDC92, CDIN1, CENPA, CIB2, CPTP, CXCL12, DDX60L, DNAI4, DPM1, EHBP1, ELP6, FAT1, FITM1, FUBP1, GKAP1, HAS3, HMBOX1, IKBKB, IPPK, ITGB1BP1, MEGF8, NONO, NPAS2, NT5E, OAS3, OGG1, OLIG2, OXNAD1, PECAM1, PER2, PHC3, PIAS2, PIK3R3, PLK4, PRSS53, PRUNE1, PTDSS1, RAF1, RFC4, RPL8, SEMA5B, SGCG, SLC1A1, SLC29A1, SLC47A2, SOX4, SPRR1B, SRFBP1, ST6GALNAC1, TTLL8, WDR90, YWHAZ, ZNF43, ZNF48

Column: ADVS-8-2101458-s006.xlsx-S_Table_8_1_TCGA-Unnamed_783
Caption: Supporting Table 8.1  Click here for additional data file
Genes (66): ACOX1, AFF2, ALDH3A1, ANKK1, ARF4, ATG14, ATP1B2, BIRC2, BSDC1, CCNG1, CDK5R2, CIRSR, CKS2, CNN3, COPB2, CTSS, CWF19L2, CXCL13, CYFIP2, DAD1, DBR1, DDB1, DGKE, DLAT, DZIP3, EIF4EBP2, EML1, EVA1A, GPR84, GTF2E1, IPO9, ISY1, KCNH1, KHSRP, KIF20A, KIT, MCM10, MFAP1, MPHOSPH8, MYADM, NCAM2, NPM3, OXSR1, PA2G4, PHLDA3, PLEKHG2, POLA1, PRKDC, RAB6C, RB1, SLC4A2, SLK, SUB1, TAF9, TCERG1, THAP12, TP53INP2, TRH, TUBB4A, UBB, UBE2J1, UBR4, WDSUB1, ZAP70, ZCCHC2, ZDHHC11

Column: ADVS-8-2101458-s006.xlsx-S_Table_8_1_TCGA-Unnamed_784
Caption: Supporting Table 8.1  Click here for additional data file
Genes (65): AAK1, ABCA5, ABCB7, ACTL6B, ADCY9, ADSS2, AMHR2, ANAPC1, ANXA4, ARIH2, ATOH8, BORCS7, C1orf122, CALM2, CCDC43, CDC42SE1, CGA, CXCL14, DAPK1, DGKD, DNAJC21, DOCK2, DUT, EGR1, FMNL2, FOXO1, FOXP1, GFUS, GMDS, GOLGA1, GTF2IRD1, IGFBP4, ING5, ISG20L2, LSM4, MAP3K3, MBD3L2, MGAT2, NIPBL, NOS2, NR4A1, OSBPL8, PDE5A, PDIA6, PLEK2, PSMB5, PXMP2, RAVER1, RIOK1, RNASET2, SLA, SLC67A1, SNX10, SNX19, SON, STK17B, TIMM22, TMC6, TMEM74, TPP2, TPPP3, TRHR, VWF, ZBTB16, ZBTB8B

Column: ADVS-8-2101458-s006.xlsx-S_Table_8_1_TCGA-Unnamed_785
Caption: Supporting Table 8.1  Click here for additional data file
Genes (63): ACOT7, ACTR3, ANXA5, BCS1L, C5orf22, CCNG1, CCSER2, COASY, CXCL2, DCAF15, DNAJA1, FBXO33, FDFT1, GNPAT, HAUS5, HELZ, HEY1, HNRNPDL, HSPE1, IER5, KTN1, LAMA5, LCT, MAPK10, MEX3D, MMP20, MSX1, MTHFR, NEDD4, NELL1, NPPC, OR9Q2, PER3, PGLYRP2, PLOD3, POLR1C, POLR1G, POLR2E, PPP2R1B, PTGR3, RBP7, RETN, RGS8, RHOB, RSKR, SAMHD1, SLC6A13, SNAP47, SP2, SRD5A1, TACC3, TBCA, TOMM5, TRAPPC6B, TRIM25, TRIO, TXNRD1, TYRP1, USP18, WRN, XK, XRCC2, ZFP1

Column: ADVS-8-2101458-s006.xlsx-S_Table_8_1_TCGA-Unnamed_786
Caption: Supporting Table 8.1  Click here for additional data file
Genes (61): ADIPOR2, ADPGK, AQP11, ATP6V1C1, BFAR, BLTP3B, CD1E, CHN2, CIT, COL5A2, CORO6, CXCL3, DPT, FOXD2, FYB2, GMFG, GNS, GOLGA3, GPR35, GRIN3A, H4C12, IARS1, IFT22, IL18, IL1R2, ILF3, ING4, ITM2A, LRRC4C, NCOA1, NDUFS4, NFATC2IP, OR6A2, PDIA2, PSMD5, PSME3, PTMA, RAB6A, RPRML, RPS5, RUNX1, SDR16C5, SLC25A36, SLC29A1, SNAPC2, SNX20, SOD1, SRM, SYNGR1, TCEANC2, TRPC3, TSPAN3, TSPAN32, TYROBP, USP1, VDR, WSB2, ZDHHC5, ZMIZ2, ZNF503, ZRANB2

Column: ADVS-8-2101458-s006.xlsx-S_Table_8_1_TCGA-Unnamed_787
Caption: Supporting Table 8.1  Click here for additional data file
Genes (60): ACOX2, ACTRT3, AGPAT2, APOLD1, B3GALT2, CFAP97, CMTM3, CXCL5, DCUN1D5, EMC2, EVI2A, EXOSC10, FABP4, FICD, GALR2, GCLC, GOSR2, GSDMC, H1-2, HBB, HDLBP, ILK, KCNAB2, KCNK17, KDM4D, KIAA0753, LIMCH1, MAPKAPK3, MAZ, MOB3A, MYADM, MYO5A, MYT1, NAMPT, NDUFA11, NDUFB3, NELFE, NRG3, OIP5, OR1M1, PITX2, POLR2C, PSMC2, PYGO2, RBM4B, RGS20, SERPINI2, SESTD1, SLC6A2, SNAP25, STARD7, SUPT20H, SVIP, TCF19, THAP8, TIMM17A, TMOD3, TRPC6, TXNRD1, XRCC4

Column: ADVS-8-2101458-s006.xlsx-S_Table_8_1_TCGA-Unnamed_788
Caption: Supporting Table 8.1  Click here for additional data file
Genes (62): ABCC5, AGA, ANAPC16, ASIC2, ATG3, BAG5, BTAF1, C1GALT1, CAPN1, CIMAP1B, CNTN2, CXCL12, CXCL6, EIF4E2, ERCC3, ERGIC1, G3BP1, HNRNPH2, IFT25, IRF5, KCNJ9, MAD2L1, MAPKBP1, MAPRE3, MPLKIP, MSMB, MYO10, NCK1, NPAS1, NPFF, NRBF2, NSMCE4A, NUP88, PILRA, PLPPR1, PNRC1, PPBP, PRR5L, PRR7, PTPN1, RAB7A, RND3, RNGTT, RPS25, SCTR, SGMS1, SH3PXD2A, SHFL, SIN3A, SLCO4A1, SMARCE1, SPHK2, SPRED1, TAF9, TBC1D1, TBX3, TET1, TSHB, WIF1, XPA, ZFHX2, ZNF397

Column: ADVS-8-2101458-s006.xlsx-S_Table_8_1_TCGA-Unnamed_789
Caption: Supporting Table 8.1  Click here for additional data file
Genes (63): AP4B1, AREG, B3GALNT1, BRIX1, CBR3, CMPK1, COQ3, CPQ, CSDE1, CTBS, CTPS2, CXCL8, DALRD3, DPH2, DPYS, DRC12, DUSP14, ELF1, EPHA3, FASTK, FOXRED2, FZR1, G3BP2, GCFC2, HCFC1, IL17RA, KLK2, LSM1, MANF, NUP37, PDE4A, PDE8B, PEX12, PGP, PIAS4, PM20D1, RAB15, RPL18, RPL23A, RSRC1, RTKN2, SDHA, SLC25A23, SLX4IP, SRRM1, SRSF11, SRSF3, SSB, STAMBPL1, STAT6, TCF4, TFF1, TINAGL1, TRIM13, TRIM67, TRPC1, TSHR, TUBB, U2AF2, UBE2R2, UBQLN1, VCAM1, WNT4

Column: ADVS-8-2101458-s006.xlsx-S_Table_8_1_TCGA-Unnamed_790
Caption: Supporting Table 8.1  Click here for additional data file
Genes (63): ADH6, AK7, BTC, C5, CCDC14, CD79A, CEP128, CFAP418, CLPTM1, CPEB2, CXCL9, DDX17, DGKG, DHRS3, DNAJB14, E2F1, EMX2, ESYT2, FAM174B, FDFT1, FNBP1, GTF3C5, H4C9, HDHD5, HIRA, IL15, LAP3, LILRB4, LPO, LRP2, MAPKAP1, MMP28, MPLKIP, MRPS23, NCBP1, NPAT, OIP5, PARP2, PARP8, PEX1, PLK4, PRKRIP1, PTPRN, QKI, RALA, RECQL4, RGS2, S1PR4, SAAL1, SENP1, SGMS1, SLC26A4, SMC4, SSH1, TACSTD2, TBC1D2, TBCE, TMED8, TSPAN16, TUT7, UGDH, UTP18, ZFR

Column: ADVS-8-2101458-s006.xlsx-S_Table_8_1_TCGA-Unnamed_791
Caption: Supporting Table 8.1  Click here for additional data file
Genes (61): ABCC4, ALOXE3, ALS2CL, ANKRD27, B4GALT2, BACC1, CCL23, CRIP2, CYP4F2, DHH, DHX58, DUOX2, DYNLT3, E2F4, EFNA2, ENC1, ESCO2, EXTL3, FAM174A, FANCA, GAS2, GNPDA1, HAL, HNRNPA2B1, HSBP1, HSPA5, HSPE1, MAP7, MAT2A, NBPF3, NDNF, NOPCHAP1, OLFM1, PDLIM1, PFDN4, PODN, PTGR2, RGS11, RXYLT1, SEMA4D, SERTAD2, SESN2, SHANK2, SIN3A, SMC6, SNRPD2, SOCS2, SPTLC2, SQSTM1, SWSAP1, TAOK3, TMEM134, TMEM65, TMOD2, TPRKB, TWIST1, UBA1, UNKL, WSB2, XRCC4, ZMYND8

Column: ADVS-8-2101458-s006.xlsx-S_Table_8_1_TCGA-Unnamed_792
Caption: Supporting Table 8.1  Click here for additional data file
Genes (63): ADORA2B, ANKRD12, ANKRD29, ARFGEF3, ARMCX3, BAZ1B, BRCA1, C11orf24, C1QTNF4, C3orf18, C5AR1, CDC20, CDK5, CEP44, CHSY1, CNNM1, CORO1C, CPLX2, CPSF1, CXCL8, DEFB1, EBI3, EFNA1, EIF3H, GGNBP2, GUK1, GXYLT2, H2AX, HEG1, HRH3, KANK1, KIAA0319L, MN1, MNS1, MRPS18C, MRPS23, MYCBP2, PIAS2, PIR, POM121, PPP4R3B, PRKCA, RASGRP2, RASSF2, RGS9, SLFN12L, SNAPC4, SNRPC, SPRED1, TBC1D31, TBC1D3B, TGOLN2, TNIP2, TRIM49, UBIAD1, UQCC6, USP39, VPS33B, WDR33, ZFYVE21, ZNF331, ZNF491, ZWILCH

Column: ADVS-8-2101458-s006.xlsx-S_Table_8_1_TCGA-Unnamed_793
Caption: Supporting Table 8.1  Click here for additional data file
Genes (61): ABTB1, ADAM15, ARMCX1, ASPH, CBLN1, CD74, CD96, CMSS1, COPB1, DDX41, EDA, EIF3M, EIF4E, EIF4G2, ELOC, EPN1, ETFB, FAM43A, FOSL1, GALR2, GCA, GLUL, GRIA4, HAUS1, HSPA5, ITGAV, KIF26B, MAN2A2, MDM4, MEF2A, MRFAP1, MYMK, NT5DC3, OPN1MW2, OPTN, PIK3CB, PODXL2, PROM1, RAB11FIP4, RBMY1E, SECTM1, SH3GLB1, SHROOM1, SLC25A29, SLC68A1, SMPDL3A, SNRPC, SNX4, SP100, SPHK1, TBATA, TBC1D3C, TNPO2, ULBP3, VIP, WDR35, WDR4, YRDC, YTHDF3, ZC3H12C, ZSWIM4

Column: ADVS-8-2101458-s006.xlsx-S_Table_8_1_TCGA-Unnamed_794
Caption: Supporting Table 8.1  Click here for additional data file
Genes (59): ADD1, AHNAK, ARL4A, ATP7B, B3GALNT2, CIMIP2A, CLN3, COQ8A, COX8A, CRTAP, DEK, DENND11, DNAJB1, ECHS1, EGF, EIF2A, ELF2, FGF6, FZD7, GLMP, GPHRB, GPR161, GSTM3, HCAR3, HECTD3, HOOK2, IQCB1, LOXL4, MAFB, MAP3K13, MFF, MYT1L, NAAA, NABP1, NANOS3, NFU1, NPRL2, NUDCD1, NUDT5, NUP37, PIM1, RDH5, RGS10, RPS26, RSPO3, SLC1A5, SLC32A1, SNRPC, SOCS1, SRI, STMN1, SYNE3, TBC1D3H, TRPC5, UBXN4, USP36, USP39, YIPF7, ZSCAN32

Column: ADVS-8-2101458-s006.xlsx-S_Table_8_1_TCGA-Unnamed_795
Caption: Supporting Table 8.1  Click here for additional data file
Genes (59): ACYP2, AMOTL2, ANAPC13, ARFGAP2, CAB39, CAB39L, CCDC9, CCK, CNKSR3, COX7C, CRY2, DYNC2H1, EGFL6, ETS1, EVA1B, FADS3, FBXO25, FOXN2, GPD1, GTF3C4, HES5, ISOC2, KCNJ12, MAGOH, MEIS2, MTF2, MYO5B, NAA15, NPEPL1, OR4F29, PSMD10, RHPN1, RLN3, ROCK2, SERPINA10, SIX6, SLC25A30, SNX31, SP2, STC2, SYNGR2, TBC1D1, TBC1D3G, THUMPD2, TIFAB, TIMP3, TM2D3, TMEM170B, TNPO3, TRIM32, TRMO, TUBE1, TXNDC16, UBC, UTP11, VAMP2, VAV3, ZIC1, ZSCAN12

Column: ADVS-8-2101458-s006.xlsx-S_Table_8_1_TCGA-Unnamed_796
Caption: Supporting Table 8.1  Click here for additional data file
Genes (57): APAF1, ARHGAP15, ARMH1, CCKAR, CLEC2D, COX5A, DDIT4, DGKA, DKC1, DMRT1, EBI3, EFNA4, EGFL7, FPGS, GGCT, GLT8D1, HEXD, HMGB3, IGFBP3, IL27RA, KIF27, KRT34, LRRFIP1, MAPK1IP1L, MAU2, MCM7, MED7, MRPS18B, NAA50, NLRX1, NRARP, P2RY6, PAIP2B, PANK3, PKP4, PPP1R8, PPT1, RAB42, RAB9A, RNH1, SAFB2, SCOC, SEC22C, SEMA5A, SLC1A5, SOX9, SPOUT1, SPRED2, STX16, SV2B, TAB1, TCF3, TMED4, TSNAX, UMPS, ZNF138, ZNF516

Column: ADVS-8-2101458-s006.xlsx-S_Table_8_1_TCGA-Unnamed_797
Caption: Supporting Table 8.1  Click here for additional data file
Genes (58): ABHD3, ACBD6, ADAMTS13, AGFG1, AHCYL1, AKAP1, ARL4D, ASB13, BRINP2, CAMK2B, CCKBR, CDH22, CEP97, CYTH1, EBAG9, EFEMP1, EGFL8, EIF1B, EIF3CL, EIF4H, ERLIN1, FANCA, FKBP1A, FOXC1, FOXF1, GABRA2, GASK1B, GNAI1, HPS1, KDM4B, KLF6, KRT222, LSM6, MAP9, MBD2, MXRA7, MYL6B, NKTR, NPTX1, OR10A6, PAM, PFKP, PHF19, PIPOX, PLAAT1, POLD4, POLR1G, PRDX1, PTPN1, RRM2, SEPSECS, SERPINE2, SLC4A3, TBPL1, TNS4, UCK2, YPEL5, ZFYVE21

Column: ADVS-8-2101458-s006.xlsx-S_Table_8_1_TCGA-Unnamed_798
Caption: Supporting Table 8.1  Click here for additional data file
Genes (58): ACBD3, ALYREF, ARL4C, BNIP1, CCDC91, CHD5, COL7A1, CYB561, E2F3, EBP, EDEM2, EPGN, FGD3, GRIA1, H2AC18, HAUS3, HEYL, HSD11B2, IMMT, IRAG2, JMJD6, KIF21B, KLHL20, KRTAP4-12, LIN7C, MAG, MASTL, MCAM, MFNG, MKRN2, MOB2, MSI2, MYO1C, NEK2, NTRK3, PCTP, PDS5B, PHF20, POLI, PTPN12, PTPN21, RB1, RTP4, SPOCD1, SRM, SULF2, TEKTL1, TGDS, TMEM60, TNF, TRAF6, TSEN15, TSPOAP1, TTLL9, UBA5, USP28, ZNF35, ZNF641

Column: ADVS-8-2101458-s006.xlsx-S_Table_8_1_TCGA-Unnamed_799
Caption: Supporting Table 8.1  Click here for additional data file
Genes (57): ADGRG7, ARRB2, BCL2, BRCA1, C1orf122, CAPN12, CASP9, CBR3, CHN2, CKAP2, COG5, COX15, CSF2, CUX1, DCK, DGAT1, DLAT, DUSP22, EPO, FLOT2, GEMIN5, GNA14, HACD3, HERPUD2, HYAL3, IQCB1, ITGAE, KALRN, KLF10, KRT35, LOXL2, LRIG1, MAP4, NAP1L4, NUP85, OR10H3, PAXIP1, PIK3R5, POLR2B, PPP1R3C, PRPF18, PUS7, RAB2A, RCBTB1, RFTN1, RHOF, SH3BGRL2, SPC25, SPON2, TAF5L, TCHP, TUT1, USP5, UXT, ZAR1, ZNF217, ZNF875

Column: ADVS-8-2101458-s006.xlsx-S_Table_8_1_TCGA-Unnamed_800
Caption: Supporting Table 8.1  Click here for additional data file
Genes (56): ADGRE3, APEH, ARL6IP6, BUB1B, CA9, CACNB2, CALM1, CAV2, CD47, CEBPG, CELA3A, CLEC2B, CNOT1, CX3CR1, DNAI2, DPY30, EGR2, EREG, F2RL3, FLVCR1, HAND2, HSPA8, ITGA11, KHSRP, KRT15, LSP1, M6PR, MAPK6, MCF2L, MRS2, MT1X, MT3, NOS1AP, NR1D1, OR10H5, OXNAD1, PAX6, PEX19, PPARA, PPM1K, PPP2R2D, PURG, RPAIN, RPL17, SERTAD2, SLC27A1, SNX7, SPATA13, STRADA, TEN1, THUMPD3, TMSB4X, TRIM4, TRRAP, TTF1, UNG

Column: ADVS-8-2101458-s006.xlsx-S_Table_8_1_TCGA-Unnamed_801
Caption: Supporting Table 8.1  Click here for additional data file
Genes (56): ACTL6B, ADAM22, ARHGEF7, ARNT, BAZ1A, BMP1, BRCA2, C6orf62, CCT2, CCT4, CD19, CDC42, CIB2, CTSZ, DLC1, DNAJC14, DOK1, EMC9, EVI5L, FA2H, FAM217B, FASLG, FASTK, G3BP1, GAL, GMPS, GRK3, GUSB, H2BC15, HIRA, HMCES, IGFBPL1, KAZN, KIAA1217, KIF2C, KMT2A, MAPRE1, NASP, NUDT13, PARVA, PLCD1, POLR2D, PTGER1, PTP4A2, RBM8A, RETREG3, ROBO3, SIKE1, SPAG1, SPATS2, TAAR5, TICAM1, TMEM109, TRIM16, USP13, ZMYND19

Column: ADVS-8-2101458-s006.xlsx-S_Table_8_1_TCGA-Unnamed_802
Caption: Supporting Table 8.1  Click here for additional data file
Genes (54): ACYP1, ADGRE3, AEN, AHNAK, ANKS1A, APC, ARHGAP39, ARHGEF1, ATF2, BHMT, CASP8AP2, CLIP1, COX6A1, CTSK, DYNC1LI2, F2RL3, FAM171B, FBXL20, FGF1, FGF22, GCM2, GDI2, GRB10, GTPBP4, H2BC14, H3C3, HLA-G, IRF9, LIPT1, NDUFS8, OSER1, PACS1, PAFAH1B2, PJA2, POLB, PPP1R8, PSMA7, RFC5, RNF180, SIT1, SLC2A3, SOST, SP4, SPATA6, SPSB1, STAC, STAG2, TMEM109, TPT1, TRIP13, UPF2, USP19, XRCC6, ZNF236

Column: ADVS-8-2101458-s006.xlsx-S_Table_8_1_TCGA-Unnamed_803
Caption: Supporting Table 8.1  Click here for additional data file
Genes (57): ANKLE1, ARF1, ARHGAP5, CASK, CDH10, CGREF1, CKB, CSF2, CSNK1G3, CTHRC1, CUL5, CYP1B1, DCAF5, DDX46, DEPTOR, DGKI, DPY19L4, EHD1, FGF10, FOSL1, GINS1, GPATCH8, GPCPD1, GRHPR, HDAC5, IFT25, LYZ, MEOX2, NFAM1, NUF2, OXER1, PLEKHA3, PLOD2, PNMA2, RAD23A, RBM24, RNF34, SBSN, SEMA3C, SETD2, SH2B3, SLC22A15, SLC22A23, SLC36A4, SLC37A2, SRD5A1, SRPK1, SUV39H1, SVIL, TFDP1, TPCN1, UBR2, UHRF1, USP4, USP48, ZNF281, ZNF695

Column: ADVS-8-2101458-s006.xlsx-S_Table_8_1_TCGA-Unnamed_804
Caption: Supporting Table 8.1  Click here for additional data file
Genes (57): ABHD8, AGGF1, ALYREF, ASB13, B3GNT3, CAPNS1, CD79B, CDR2, CHRNE, COA7, CRACDL, CSNK2A2, CYP26B1, DEFB134, ESD, FGF11, FZD6, GOLGA4, GPR160, GTF2I, INSM2, JAK1, KIF22, LPAR2, LRRC37A2, MBOAT1, MLLT3, MPI, MRPS22, NAPRT, NAXD, NUP214, OR4F5, PCBP1, PHF20L1, PIMREG, POU4F1, RAB1A, RGS14, RPL10A, RPS15A, SEC14L1, SLFN5, SSB, ST8SIA1, STK40, TAF4B, TEX26, TMEM106B, TMEM70, TRAM1, TTK, UBR5, USP19, USP24, VAV1, WNT4

Column: ADVS-8-2101458-s006.xlsx-S_Table_8_1_TCGA-Unnamed_805
Caption: Supporting Table 8.1  Click here for additional data file
Genes (56): AGAP2, ARHGEF2, AURKC, BOP1, CD320, CDK6, CLEC7A, COL1A1, COX6B1, CTSC, DCAF1, DDX10, DNAJB6, DNAJC13, FGF12, FUNDC2, GATA3, GINS1, GJA5, GRIN2D, HES7, HMGCR, HSPH1, IRX5, KCNC3, KIF26A, KREMEN2, MAFB, MEPCE, NEFH, NUFIP2, PAPSS1, PATL1, REX1BD, RFWD3, RPS6KB2, RRBP1, RTN4RL1, SCFD2, SDSL, SERPINB9, SLBP, SLC25A40, SLC29A3, SPA17, TBL1X, TELO2, TIMM17B, TINAGL1, TXN2, ULBP2, UVRAG, VIP, WRAP73, ZNF721, ZRANB3

Column: ADVS-8-2101458-s006.xlsx-S_Table_8_1_TCGA-Unnamed_806
Caption: Supporting Table 8.1  Click here for additional data file
Genes (57): ACD, ACSS2, ARHGEF3, ATP5MF, BEX3, C1orf54, CDKN1B, CENPF, CMSS1, DDHD2, DDX31, DMRTC1, DUSP19, EEF2, ENG, EYA2, FBN2, FGF13, FGF7, FUS, GGT1, GJB1, GRK5, GTF3C3, HADHB, HEMK1, HLA-E, IMP3, KRR1, KRT19, LIMD1, MAGEL2, MBTD1, MSH2, NDUFAF5, NEUROD2, PPIB, PPP2R5B, PSME1, RAD1, RNF4, RPL14, RTTN, SEC62, SNCG, SPMIP6, STK3, TAAR2, TMTC4, TMX1, TNPO1, TNS3, TSPO, ULBP1, VIPR1, WDR76, ZNF430

Column: ADVS-8-2101458-s006.xlsx-S_Table_8_1_TCGA-Unnamed_807
Caption: Supporting Table 8.1  Click here for additional data file
Genes (54): ACP7, ADCK5, ADCY7, ANKRD49, ARHGDIB, ARID2, CBX5, CNNM1, COL4A2, DAZAP2, DCTN2, DDB1, DDX10, DDX31, DSTYK, EIF3A, EIF4EBP2, ELAC2, F12, FBXO34, FGF14, FURIN, GBE1, GPAT4, GPR55, GSPT2, HHAT, HRH1, ILDR2, IRS1, KCNAB1, KMO, LHX4, MCM3, NDC1, NEFM, NEK7, PDCD1LG2, PKP1, POMP, SGCB, SHISA4, SIRAL1, SOCS3, SPAG17, TAOK3, TBC1D5, THOP1, THRA, TMEM100, TUBB8, VIPR2, WNT11, WTIP

Column: ADVS-8-2101458-s006.xlsx-S_Table_8_1_TCGA-Unnamed_808
Caption: Supporting Table 8.1  Click here for additional data file
Genes (56): AGMAT, AKAP9, ANXA1, ARFGEF2, ARHGDIA, ATP5IF1, AURKA, BCL2L11, BORA, CALM2, CAMK2G, CANT1, CBL, CDC6, CDKN2B, CFAP300, COLGALT2, CWF19L2, CYP26B1, DAGLA, EPHA2, EXOSC3, EXOSC9, FGF16, FXYD1, GBE1, GLIPR1, GPR161, GTPBP2, HDAC10, HSPA4, LHFPL6, MAT2A, MRGPRX1, MSH5, NDFIP1, NDUFC2, NEK2, PCDH17, PRAF2, PRPF31, PTCD1, RBM4B, S1PR2, SLC35G1, SRD5A3, TGIF2, THYN1, TMEM97, TNFAIP8, TPM1, TPP2, TSPY3, UNG, ZIC3, ZNF165

Column: ADVS-8-2101458-s006.xlsx-S_Table_8_1_TCGA-Unnamed_809
Caption: Supporting Table 8.1  Click here for additional data file
Genes (57): AIFM1, ALDOB, ARPC5, ASGR1, ATOSA, BCL2L2, CALR, CDYL, CHERP, COL4A1, CUL5, DENND1A, DEPDC1, DIPK2A, E2F4, FFAR3, FGF17, GLP2R, GZMM, H2AC4, H2BC12, HMBS, KDM6A, KLHL35, LLPH, MAPK6, MSH4, NKX6-2, NPAS1, OAS3, OAZ2, OR2T1, PEBP1, PEX5, PODXL, PPP3CA, PPP4R2, PRRC2C, QPCTL, RABGAP1, RCC2, SEMA3B, SEMA6A, SH3PXD2A, SIK3, SIRT7, SLC25A21, SLC32A1, SLC4A11, SMIM20, SNAPC1, TCEA1, TMEM14C, TMEM258, VCAN, WNT1, WT1
